Gene lists read by software from the paper's tables and supplementary files (Rummagene). Names were converted to human gene symbols, whatever the organism studied; row order is not kept.

Genes (8): ESRRA, BATF, ATF6B, GATA5, GTF3C1, STAT2, MYB, FOXP1
Column: IJG2015-403576.nxml--Gene_symbol
Caption: by NR5A1 has been identified and its prognostic relevant activities have been partially validated (**Table 2**)  Summary of eight transcription factors regulated by NR5A1 predicting favorable prognostic valuesGTF3C1MYBBATFESRRAFOXP1ATF6BGATA5STAT2

Paper: PMC4561099
